Source: Rummagene, which extracts columns of genes from supplementary tables. Genes are given as human symbols even where the study used another organism, and not in the table's order.

Genes (8): AHDC1, MAST4, MYO1D, USP16, TGFBR2, CAV2, BICC1, IQCK
Column: 13075_2022_2978_MOESM4_ESM.docx-0-Gene_symbol
Caption: Furthermore, we examined CD**4**  Additional file 4: Supplementary Table 4. The top 10 hypermethylated CpG sites in CD4+ T cells of IgG4-RD patients

Genes (7): USP16, IQCK, LARS2, AHDC1, UMODL1, ABTB3, RASA3
Column: 13075_2022_2978_MOESM2_ESM.docx-0-Gene_symbol
Caption: were present within the intergenic regions (IGRs) or the gene body (Fig. 3A). Table S**2**  Additional file 2: Supplementary Table 2. The top 10 hypermethylated CpG sites in B cells of IgG4-RD patients

Genes (10): ARHGAP15, ARHGAP26, FIP1L1, HLA-DQB2, CLIC6, PKD1L1, TMEM9B, PAWR, HLA-DRB1, CCS
Column: 13075_2022_2978_MOESM5_ESM.docx-0-Gene_symbol
Caption: present within the IGRs or the gene body (Fig. 3C). Table S4 and Table S**5**  Additional file 5: Supplementary Table 5. The top 10 hypomethylated CpG sites in CD4+ T cells of IgG4-RD patients

Genes (24): TGFBR3, KCNAB2, STARD13, PDE4D, ITPKB, RBM34, TSC22D1, SNX29, EIF4E3, UAP1, SLC44A2, ACAD11, LGALS3, PFKP, VGLL4, ARSB, ARID1B, BORCS5, GLG1, EPAS1, GALNT10, TRIOBP, RERE, TBCD
Column: 13075_2022_2978_MOESM6_ESM.docx-0-Gene_symbol
Caption: by using the salivary gland tissues of IgG4-RD patients. In total, 78370 hypermethylated and 3**6**  Additional file 6: Supplementary Table 6. The top 25 hypermethylated CpG sites in salivary gland tissues of IgG4-RD patients

Genes (22): SETBP1, MAP2K2, CD37, GRAP2, CD69, DIPK1A, TESPA1, JAZF1, TNFSF8, SLC7A6, RUNX1, TMEM229B, EVL, WIPF1, CYTIP, MGAT1, ARSG, NCKAP1L, TIPE2, CASP8, PPP1R16B, RCSD1
Column: 13075_2022_2978_MOESM7_ESM.docx-0-Gene_symbol
Caption: the affected organ by using the salivary gland tissues of IgG4-RD patients. In total, **7**  Additional file 7: Supplementary Table 7. The top 25 hypomethylated CpG sites in salivary gland tissues of IgG4-RD patients

Genes (9): CDK15, TMEM9B, TNN, MYO1D, MBP, BMAL1, PIGL, CLIC6, HLA-DRB1
Column: 13075_2022_2978_MOESM3_ESM.docx-0-Gene_symbol
Caption: IgG4-RD patients and 10 HCs and identified 166 hypermethylated and 44 hypomethylated probes (Fig. **3**)  Additional file 3: Supplementary Table 3. The top 10 hypomethylated CpG sites in B cells of IgG4-RD patients

Paper: PMC9824958
